Gene lists read by software from the paper's tables and supplementary files (Rummagene). Names were converted to human gene symbols, whatever the organism studied; row order is not kept.

Genes (31): ABCB11 AFP ALB ANXA1 APOB APOE CYP1A2 CYP2C19 CYP2C8 CYP2C9 CYP2D6 CYP2E1 CYP3A4 CYP8B1 FGA GSTP1 HNF1A HNF4A NFIA NFIB NFIC NFIX NR1I2 NR1I3 PON1 SERPINC1 TBP TF TTR UGT2B4 UGT2B7
Column: mmc1.docx-2-gene

Paper: PMC12580495
